Paper: PMC6359802
Source: Rummagene, which extracts columns of genes from supplementary tables. Genes are given as human symbols even where the study used another organism, and not in the table's order.

Column: 40425_2019_506_MOESM1_ESM.xlsx-Table_S2-Gene_Symbol
Caption: de-identified specimens and associated clinical data for use in this study. A total of **1**  Table S1. Clinical characteristics. Table S2. RNA-seq gene function list. Table S3. Gene function analysis training set (Proportion test). Table S4. Gene function analysis training and test set combined (Proportion test). Table S5. Gene function analysis test set (Proportion test). Table S6. Accuracy for 10 proliferation immune-related genes. Table S7. Immunohistochemical assessment of Ki-67 positivity. Table S8. Disease control rate in cold tumors by proliferation status. (XLSX 82 kb)
Genes (392): ABCF1 ADGRE5 ADORA2A AIF1 AKT1 ALOX15B ARG1 AXL B3GAT1 BAGE BATF BCL2 BCL2L11 BCL6 BRCA1 BRCA2 BST2 BTLA BUB1 C1QA C1QB CA4 CBLB CCL17 CCL18 CCL2 CCL20 CCL21 CCL22 CCL3 CCL4 CCL5 CCNB2 CCR1 CCR2 CCR4 CCR5 CCR6 CCR7 CD14 CD160 CD163 CD19 CD1C CD1D CD2 CD209 CD22 CD226 CD244 CD247 CD27 CD274 CD276 CD28 CD33 CD37 CD38 CD3D CD3E CD3G CD4 CD40 CD40LG CD44 CD47 CD48 CD52 CD53 CD6 CD63 CD68 CD69 CD70 CD74 CD79A CD79B CD80 CD83 CD86 CD8A CD8B CDK1 CDKN2A CDKN3 CEACAM1 CEACAM8 CIITA CIMAP2 CLEC4C CMKLR1 CORO1A CRTAM CSF1R CSF2RB CTAG1B CTAG2 CTLA4 CTSS CX3CL1 CX3CR1 CXCL1 CXCL10 CXCL11 CXCL13 CXCL8 CXCL9 CXCR2 CXCR3 CXCR4 CXCR5 CXCR6 CYBB DGAT2 DMBT1 EBI3 EFNA4 EGFR EGR2 EGR3 EIF2AK2 ENTPD1 EOMES FAS FASLG FCER1G FCGR1A FCGR2B FCGR3A FCGR3B FCRLA FOXM1 FOXO1 FOXP3 FUT4 FYB1 G6PD GADD45GIP1 GAGE10 GAGE12J GAGE13 GATA3 GBP1 GNLY GPR18 GRAP2 GUSB GZMA GZMB GZMH GZMK HAVCR2 HERC6 HGF HIF1A HLA-A HLA-B HLA-C HLA-DMA HLA-DMB HLA-DOA HLA-DOB HLA-DPA1 HLA-DPB1 HLA-DQA1 HLA-DQA2 HLA-DQB2 HLA-DRA HLA-DRB1 HLA-E HLA-F HLA-G HMBS ICAM1 ICOS ICOSLG ID2 ID3 IDO1 IDO2 IFI27 IFI35 IFI44L IFI6 IFIH1 IFIT1 IFIT2 IFIT3 IFITM1 IFITM2 IFNA17 IFNB1 IFNG IGF1R IGSF6 IKZF1 IKZF2 IKZF3 IKZF4 IL10 IL10RA IL12A IL12B IL13 IL15 IL17A IL17F IL18 IL1A IL1B IL2 IL21 IL22 IL23A IL2RA IL2RB IL2RG IL3RA IL4 IL6 IL7 IL7R IRF1 IRF4 IRF9 IRS1 ISG15 ISG20 ITGA1 ITGAE ITGAL ITGAM ITGAX ITGB1 ITGB2 ITGB7 ITK JAML JCHAIN KIR2DL1 KIR2DL2 KIR2DL3 KLF2 KLRB1 KLRD1 KLRF1 KLRG1 KLRK1 KREMEN1 KRT5 KRT7 LAG3 LAMP1 LAMP3 LAPTM5 LCK LCN2 LILRB1 LILRB2 LMNA LRG1 LRP1 LST1 LY9 LYZ M6PR MAD2L1 MADCAM1 MAGEA1 MAGEA10 MAGEA12 MAGEA3 MAGEA4 MAGEC2 MAPK1 MAPK14 MELK MIF MKI67 MLANA MMP2 MMP9 MPO MRC1 MS4A1 MTOR MX1 MYC NCAM1 NCF1 NCR1 NCR3 NECTIN2 NFATC1 NFKBIA NKG7 NOS2 NOTCH3 NRP1 NT5E NTN3 OAS1 OAS2 OAS3 PCLAF PDCD1 PDCD1LG2 PECAM1 PGF PIK3CA PIK3CD PMEL POLR2A POU2AF1 PRDM1 PRF1 PSMB9 PTEN PTGS2 PTK7 PTPN11 PTPN6 PTPN7 PTPRC PTPRCAP PVR PYGL RB1 RIGI RORC RPS6 S100A8 S100A9 SAMHD1 SDHA SELL SH2D1A SH2D1B SIT1 SKAP2 SLAMF7 SLAMF8 SNAI1 SNAI2 SRGN SSX2 STAT1 STAT3 STAT4 STAT5A STAT6 TAGAP TAP1 TARP TBP TBX21 TCF7 TDO2 TFRC TGFB1 TIGIT TLR3 TLR7 TLR8 TLR9 TNF TNFAIP8 TNFRSF14 TNFRSF17 TNFRSF18 TNFRSF4 TNFRSF9 TNFSF10 TNFSF13B TNFSF14 TNFSF18 TNFSF4 TNFSF9 TOP2A TP63 TRIM29 TUBB TWIST1 TYROBP VCAM1 VEGFA VSIR VTCN1 XAGE1B ZAP70 ZBTB46 ZEB1
